Paper: PMC9266427
Gene lists read by software from the paper's tables and supplementary files (Rummagene). Names were converted to human gene symbols, whatever the organism studied; row order is not kept.

Column: ijerph-19-08144.nxml--No
Caption: P3a, P5a, P5b. Weights and ranks calculated for various statements/ questions are presented in **Table A1**  A set of questions taken into account while constructing a synthetic variable concerning the knowledge along with the calculated weights and ranksK1K2K3K4K5K6K7K8K9K10K11K12K13
Genes (7): KRT10 KRT3 KRT4 KRT5 KRT1 KRT7 KRT9
